Paper: PMC8007983
Source: Rummagene, which extracts columns of genes from supplementary tables. Genes are given as human symbols even where the study used another organism, and not in the table's order.

Column: fmolb-08-646808.nxml--Name_of_protein
Caption: the application of NMR to the study of the interactions between GAGs and proteins (**Table 2**)  GAG binding proteinsCCL5CXCL1CXCL2CXCL5CXCL7CXCL8CXCL11CXCL12CXCL13CXCL14FGF1FGF2FGF7AT IIIIL-10IFNγRoundabout 1PleiotrophinCD44TSG-6viral CCL2Human β-defensin 2Eosinophil cationic protein
Genes (16): PPBP, CXCL11, CXCL1, CCL5, CXCL14, IL10, FGF2, CD44, CXCL5, FGF1, CXCL12, FGF7, CXCL2, TNFAIP6, CXCL13, CXCL8
